Paper: PMC11900001
Gene lists read by software from the paper's tables and supplementary files (Rummagene). Names were converted to human gene symbols, whatever the organism studied; row order is not kept.

Column: ijms-26-02211.nxml-Table_1-Gene
Genes (6): ACAN, RPL13A, GAPDH, PTGS2, ADAMTS5, MMP13
